Paper: PMC3887131
Source: Rummagene, which extracts columns of genes from supplementary tables. Genes are given as human symbols even where the study used another organism, and not in the table's order.

Column: v1.xml-Table_3-Gene
Genes (14): MAPT, XRCC5, STK11, CLDN7, SHC1, ERCC1, CAV1, KDR, STAT3, RELA, YAP1, EGFR, CTNNB1, ERBB2
